Paper: PMC8005714
Source: Rummagene, which extracts columns of genes from supplementary tables. Genes are given as human symbols even where the study used another organism, and not in the table's order.

Column: Table_6.docx-0-Mediator
Caption: Click here for additional data file
Genes (8): IL1RN IL10 CXCL8 IFNG CCL2 IL18 CXCL10 IL6

Column: Table_6.docx-0-Other_name
Caption: Click here for additional data file
Genes (10): IL1RN CCL2 HGF CXCL8 IL18 IFNG CXCL10 IL10 CCL4 IL6

Column: Table_5.xls-Sheet0-Unnamed_4
Caption: Click here for additional data file
Genes (461): LYSET KLK10 NFATC1 TAGLN BCL2L11 SIGMAR1 TP63 SMC1A IRS1 ANXA11 TRIM71 APP IGF2BP1 IKZF1 UCP2 XPO6 COIL COL1A2 GPAM PHKB SPRYD4 SLC12A2 ATP6V0A1 TNF RTN4 CDC25A VPS39 ECHDC1 FAM117B SCYL1 PRDM1 PWWP2A KCNJ16 PPARG NCAM1 POLR2C PDCD6IP SQSTM1 RAF1 CALCOCO2 LAMC1 TGFBR1 NEDD4 ACTR1A TXN2 RHOB SLC1A4 EGFR DRD3 CCNE1 TMEM43 CCNE2 TOMM34 GFM1 FOXJ3 KITLG WIPF1 ACP2 LIFR CHORDC1 ATF6 RPP38 PKD2 OSGEPL1 TOM1 SLC38A1 HERC6 DMTF1 TRIB1 ANK2 RABIF LIN28A MRM1 NRAS GFPT1 POU4F2 RDH10 DOCK5 NCOA3 PIK3R2 DIPK1A TGFBR2 TPI1 SLC7A1 SMAD4 CHEK1 NUMBL PCGF1 CXCL8 FUBP1 EGLN3 AACS EIF3J SLC38A5 LDAH THBS1 ITGA5 BCL7A ENPP6 UGT8 MRPL20 SPRED1 PANX1 GNL3L EIF4G2 TPD52L2 SLC25A1 YIF1B MDH2 TMEM50B UHRF1 MGAT4A TTYH3 TIA1 SRPRB LMO2 MET ARHGDIA TAF9B TPM2 CPAP BCLAF1 CACNA2D1 ALDOA UBE4A FBXO32 ATG9A RAD51C RAB30 MRPS24 CARD8 TRMT13 FBXW7 CNTN4 SNAP23 CEP63 CERS6 MMP3 ENTPD4 PRIM1 LAMTOR3 TTC9C RRP8 PPIF GTF2H1 CALU NT5DC1 SMAD5 IGF2BP3 SPI1 CSDE1 GOLPH3L GALNT10 CDKAL1 CLDN12 SLC25A32 PLAU CRHBP TUSC2 UGP2 GYS1 DUSP2 CDK6 VIM FOXP1 SEPTIN3 KIF23 GOLGA5 E2F1 UBAP2 CAPG FANCD2 VCAN CARHSP1 BMP2K NPR3 PPP2R5C ABCF2 AURKB DUSP12 SHOC2 WNT3A GPX7 BMI1 E2F2 BCL2 MYB VCAM1 SERPINE2 CREBL2 PLK1 ARL2 BDNF UBE2S WEE1 EGR2 MTPN SLC45A3 MYLIP AICDA CLDN18 IGF1R PAFAH1B2 AARSD1 ABHD10 ITCH SPTLC1 PEDS1-UBE2V1 RARS1 MAP2K4 SMOX IGF1 OSBPL8 MTNAP1 CCNG1 OTULINL OMA1 NOTCH1 AKT3 ATP1A2 KCNN4 HIPK3 ADCY9 BACH1 S1PR1 TMEM109 CHMP2A CASP3 BACH2 ZYX IFRD1 VTI1B HJV POLD2 RECK IGF2BP2 BAMBI FUNDC2 G6PC3 CD320 HMGA2 PHLDB2 MAP2K1 TPM3 RAB9B OSMR NXN DSTYK FLT3 MRPS33 CSHL1 GALNT7 TMED3 CCND1 CRIM1 BNIP2 MLLT1 RUNX1 ZNF622 UGDH OGT MED28 OSBPL2 TBX19 IL6R CEBPB RFT1 CS CAMTA1 MEF2D PABIR3 HPF1 CAPRIN1 ADGRG1 HACE1 IGF2R NDRG3 RHOT1 RBL2 AP3M2 CA12 TRPV6 IFIT5 MAPK3 DNAJB4 ACP1 FNDC3B GRB2 SUZ12 SRPRA TPPP3 DTD1 HSP90B1 SLC25A13 MEF2C TRMT1 JAK1 PRIMPOL LMNB1 PURA GEMIN7 PLAG1 VEGFA DSP RAB6B CDIPT RBM19 ATAT1 SLC7A11 PRKCA CIAO2A ESR1 SMAD1 IPO4 HDHD2 BCKDK BMPR2 ABCA1 ADSS2 LYPLA2 DUSP23 FNDC3A PXDN PNN STMN1 MYC ADAM17 CDKN1A NFATC2IP HYOU1 GAK SLC35B3 GRB10 MAPK11 SPCS3 VPS45 PON2 TNFSF9 CDKN1C COMMD9 NIPAL2 ATP11A JUN WT1 HMGA1 EIF4E TYMS MAPRE1 WNT1 ZNF559 NAA15 CD44 BSG SLC16A3 AKAP8 E2F3 HSDL2 NAPG PSAT1 RAB11FIP1 MECP2 STAT3 RAB21 ITGB3 RFFL PALM SLC35A1 FGFR1 FGF7 MCL1 AGO4 ANLN NOTCH2 DICER1 ATAD3B SLC35A4 MLLT11 DEMA1 CCNF RABGAP1L ITGA2 CREB1 PGRMC1 CADM1 LUZP1 TLR4 LAMTOR5 CEMIP2 GRPEL2 CCND3 KRAS PTEN GTPBP3 PISD VSNL1 FN1 GALNT13 CSNK1D F2 CSF1R MTOR CFL2 ANAPC1 MICA KRT19 CDC14B BCL2L1 SCN3A RIDA KPNA3 FGF2 UTP15 BCL2L2 PDGFB RB1 DAD1 SLC25A22 RHOG PPP1R7 HBP1 PRDX6 CRKL ATP6V1F NFIA TRIM63 PDCD4 MEP1A CXCL12 FADS2 ASXL2 SYPL1 GSTM4 CDK5RAP1 MSH2 PMS1 TLR7 SEC24A MTRR HES1 DHX57 CDC14A PTGS2 PAK5 MAP3K12 RNASEL PNP ARID4B PRRC2A HARS1 ZEB2 NF2 ZBTB7A SKAP2 MARS2 ANAPC16 TRPS1 HYAL3 SLC25A24 HMOX1 RTCA SMAD3
